Paper: PMC3379963
Source: Rummagene, which extracts columns of genes from supplementary tables. Genes are given as human symbols even where the study used another organism, and not in the table's order.

Column: v1.xml-Table_1-Substrate
Genes (6): CASK, GRIK2, KCNB1, MEF2A, REG4, SSB
